Paper: PMC8384175 (part 2 of 12)
Source: Rummagene, which extracts columns of genes from supplementary tables. Genes are given as human symbols even where the study used another organism, and not in the table's order.

Column: pcbi.1009224.s006.xlsx-BRCA-Unnamed_8
Caption: Selected samples and features.(XLSX)  Click here for additional data file
Genes (1956): AACS AADACL3 AADACL4 AAMDC AARSD1 ABCA4 ABCB9 ABCC4 ABCD3 ABCD4 ABHD13 ACAD8 ACADS ACBD4 ACKR3 ACOT1 ACOT2 ACOT4 ACOT6 ACR ACSF3 ACSL1 ACTBL2 ACTL6A ACTL8 ACTN1 ACYP1 ADAM11 ADAM20 ADAM21 ADAM8 ADAMTS6 ADAMTSL4 ADGRA1 ADGRD1 ADIPOR2 ADM2 ADNP2 ADORA3 ADPRHL1 ADSS1 ADSS2 AFDN AGAP1 AGL AGMAT AGXT AHCTF1 AHCYL1 AHNAK2 AK7 AKIRIN2 AKNAD1 AKR1C4 AKR7A2 AKR7A3 AKT1 AKT3 ALB ALDH4A1 ALDH6A1 ALG12 ALG14 ALG8 ALG9 ALX3 AMIGO1 AMIGO3 AMN AMPD1 AMPD2 AMT AMY1A AMY1B AMY1C AMY2A AMY2B ANAPC5 ANKK1 ANKLE2 ANKMY1 ANKRD10 ANKRD11 ANKRD16 ANKRD17 ANKRD20A1 ANKRD37 ANKRD55 ANKRD6 ANKRD9 ANKS1B ANO7 ANO9 ANXA11 AOC2 AOC3 AP2S1 AP4B1 AP5B1 APBA2 APEH APOA1 APOA4 APOA5 APOC3 APOLD1 APRT AQP11 AQP12A AQP12B AREL1 ARG2 ARGLU1 ARHGAP11B ARHGAP20 ARHGAP27 ARHGAP29 ARHGAP35 ARHGEF10L ARHGEF19 ARHGEF7 ARIH2 ARL17A ARL17B ARL2 ARL4C ARL4D ARL6IP4 ARSA ASB1 ASB13 ASB16 ASB18 ASB2 ASPG ATG2A ATG2B ATG4B ATP11A ATP13A2 ATP1A1 ATP4B ATP5ME ATP5MG ATP5MJ ATP5PB ATP6V0A1 ATP6V0A2 ATP6V1D ATP8B3 ATP9B ATXN3 ATXN7L2 ATXN7L3 AURKC B3GAT1 B3GNT4 B4GALNT3 B4GALNT4 BACE1 BACH2 BAG5 BARHL2 BATF BATF2 BBC3 BBOF1 BCAR3 BCAS2 BCL10 BCL11B BCL2L15 BCL7A BCO2 BDKRB1 BDKRB2 BDP1 BECN1 BEGAIN BET1L BICDL1 BIVM BNIP3 BOK BORCS5 BPHL BRCA1 BRD1 BRDT BRF1 BRI3BP BRSK1 BSN BTBD6 BTBD7 BTBD8 BTG4 BUD13 C11orf52 C11orf71 C11orf87 C11orf91 C12orf43 C14orf132 C14orf180 C18orf63 C19orf12 C19orf18 C1QL1 C1orf146 C1orf162 C1orf52 C20orf96 C3orf18 C3orf62 C6orf163 CABP1 CACNA2D2 CADM1 CALM1 CALM3 CALML3 CALML5 CALY CAMK2N1 CAMKK2 CAMKV CAPN1 CAPN10 CAPZA1 CAPZB CARS2 CARTPT CASP3 CASP8AP2 CASP9 CASQ2 CATSPERB CATSPERE CAVIN1 CBFA2T3 CBLN2 CCDC106 CCDC110 CCDC125 CCDC174 CCDC177 CCDC18 CCDC196 CCDC197 CCDC43 CCDC60 CCDC62 CCDC71 CCDC73 CCDC77 CCDC85B CCDC85C CCDC88C CCDC92 CCN1 CCNB1 CCND1 CCNE1 CCNK CCNO CCR10 CCT2 CD180 CD2 CD300LG CD3D CD3E CD3G CD53 CD58 CD59 CDA CDC14A CDC16 CDC20B CDC42BPB CDC42BPG CDC42EP2 CDC7 CDCA4 CDCA5 CDH15 CDHR4 CDK10 CDK2AP1 CDK7 CDKN1B CDKN2A CDKN2AIP CDKN2B CDPF1 CDT1 CELA2A CELA2B CELSR1 CELSR2 CELSR3 CENPH CENPK CEP164 CEP170 CEP170B CEPT1 CERK CFAP107 CFAP206 CFAP251 CFAP276 CFAP68 CFAP96 CFAP97D1 CFL1 CGA CHAMP1 CHFR CHGA CHI3L2 CHIA CHKB CHML CHMP1A CHRFAM7A CHURC1 CIMAP1A CIMAP1B CIMAP3 CIMIP7 CINP CISH CIT CKB CKS1B CLBA1 CLCA1 CLCA2 CLCA4 CLCC1 CLCNKA CLCNKB CLDN10 CLDN22 CLDN24 CLDN25 CLIP1 CLMN CLNS1A CLYBL CNDP1 CNDP2 CNN3 CNR1 CNST CNTD1 CNTNAP1 CNTNAP3 CNTNAP3B COA3 COA8 COASY COL11A1 COL24A1 COL4A1 COL4A2 COL6A3 COL7A1 COPS8 COPS9 COQ5 COQ6 COX16 COX18 COX20 COX6A1 COX6B2 COX8C CPLANE2 CPLX1 CPM CPNE7 CPSF2 CPSF6 CPT1B CREBL2 CRELD2 CRHR1 CRIP1 CRIP2 CROCC CRYAB CSDE1 CSF1 CSMD1 CSNK2A1 CSTF3 CTBP1 CTBS CTDP1 CTRC CTSS CTSW CTTNBP2NL CTU2 CUL4A CWC27 CYB561D1 CYB561D2 CYB5A CYB5R4 CYBA CYP2E1 CYP46A1 CYP4V2 D2HGDH DACT2 DACT3 DAG1 DALRD3 DAOA DBF4B DBNDD1 DBT DCAF4 DCAF5 DCAKD DCLRE1B DCT DCTD DCUN1D2 DDAH1 DDI2 DDOST DDX20 DDX24 DDX4 DDX47 DDX51 DDX55 DEF8 DEFB125 DEFB126 DEFB127 DEFB128 DEFB129 DEFB132 DEGS2 DENND2C DENND2D DENND6B DENR DEPDC1B DEPDC7 DESI2 DGKQ DGLUCY DHX29 DHX37 DHX8 DIABLO DICER1 DIMT1 DIO3 DIPK1A DIPK1C DIXDC1 DKK4 DLAT DLK1 DLST DNAAF19 DNAAF3 DNAH10 DNAI3 DNAJC16 DNAJC3 DNAL1 DNASE2B DNTTIP2 DOCK9 DOP1A DPEP1 DPF2 DPF3 DPH5 DPYD DPYSL4 DR1 DRAM2 DRC11 DRC4 DRC8 DRD2 DSCAML1 DTYMK DUSP16 DUSP22 DUSP28 DUSP3 DUXA DYNC1H1 DYNLL1 DZIP1 EBF3 ECHS1 ECI2 ECM1 EEIG2 EFCAB11 EFEMP2 EFHD2 EFNA5 EFNB2 EFTUD2 EHBP1L1 EHD1 EIF2B1 EIF2B2 EIF2S1 EIF5 EIF5AL1 ELAPOR1 ELOVL7 EMC1 EML1 EML5 ENPP6 ENSA ENTPD5 ENTREP2 EP400 EPHA2 EPHA7 EPHX4 EPN1 EPS8L1 EPS8L3 ERBB2 ERBIN ERC1 ERCC5 ERCC8 ERFE ERG28 ERH ERLIN2 ESM1 ESPNL ETV4 EVI5 EVL EXD2 EXO1 EXOC2 EXOC3L4 EXTL2 EZH1 F10 F11 F3 F7 FAM131C FAM149A FAM161B FAM171A2 FAM181A FAM187A FAM194C FAM217A FAM234B FAM43B FAM50B FAM89B FANCA FARP1 FARP2 FAT1 FAU FBH1 FBLIM1 FBLN5 FBRSL1 FBXL14 FBXO15 FBXO42 FCF1 FDX1 FDXACB1 FGD5 FGF14 FGFRL1 FH FHAD1 FHL5 FIBP FIZ1 FKRP FLRT2 FLVCR2 FMN2 FMNL1 FNBP1L FNDC7 FNTA FNTB FOS FOSL1 FOXA1 FOXC1 FOXD4L3 FOXD4L4 FOXD4L5 FOXD4L6 FOXF2 FOXN3 FOXQ1 FRG1 FRG2 FRG2B FRMD1 FRMD8 FRRS1 FRS2 FUOM FUT8 FUT9 FXYD2 FXYD6 FZD10 FZD2 G6PC1 G6PC3 GAB2 GABRR1 GABRR2 GAK GAL3ST2 GALC GALNS GALNT16 GALNT9 GALP GALR1 GAPT GARIN2 GARIN5B GARIN6 GAS6 GATC GBP1 GBP2 GBP3 GBP4 GBP5 GBP6 GBP7 GBX2 GCLM GCN1 GCSAML GDI2 GDPD4 GFAP GFI1 GFOD1 GGACT GJA10 GJB7 GJC1 GLB1L2 GLB1L3 GLMN GLRX3 GLRX5 GLT1D1 GMDS GMPPB GNAI2 GNAI3 GNAT1 GNAT2 GNB4 GNG5 GNG8 GOLGA3 GOLGA5 GOLGA6L7 GOLGA8F GOLGA8G GOLGA8H GOLGA8J GOLGA8M GOLGA8Q GOLGA8R GOLGA8T GOLPH3L GON7 GP6 GPATCH2L GPATCH8 GPBP1 GPC1 GPC6 GPHA2 GPHN GPR132 GPR18 GPR180 GPR183 GPR19 GPR31 GPR35 GPR61 GPR63 GPR65 GPR68 GPR88 GPRC5A GPRC5D GPSM2 GPX1 GPX2 GPX8 GRAMD4 GREM2 GRK1 GRN GRTP1 GSC GSG1 GSKIP GSTM1 GSTM2 GSTM3 GSTM4 GSTM5 GTF2B GTF2H2 GTF2H2C GTF2H3 GTSE1 GZMA GZMK HCAR1 HCAR2 HCAR3 HDAC10 HDAC4 HDAC5 HDLBP HEATR4 HEBP1 HELT HEMK1 HENMT1 HERC2 HES6 HEXIM1 HEXIM2 HFM1 HGSNAT HHIPL1 HIGD1B HIP1R HIPK1 HIPK3 HJURP HNF1A HNRNPCL1 HNRNPU HOATZ HORMAD1 HP1BP3 HPD HRAS HROB HS2ST1 HS6ST3 HSBP1L1 HSD17B1 HSP90AA1 HSPB2 HSPB3 HSPB7 HSPB8 HSPBP1 HTR1A HTR1E HTR3A HTR3B HTR6 HUS1B HYAL1 HYAL2 HYAL3 IBTK IDUA IFFO2 IFI27 IFI27L1 IFI27L2 IFI35 IFITM1 IFITM2 IFITM3 IFITM5 IFRD2 IFT54 IGF1R IGSF21 IGSF3 IGSF9B IHO1 IKBKB IL10RA IL11 IL15RA IL17C IL17REL IL18 IL2RA IL31 IL31RA IL6ST ILKAP IMPDH2 INF2 ING1 ING2 ING5 INKA1 INKA2 INPP5A INTS4 IP6K1 IP6K2 IPO11 IPO5 IQSEC3 IRF2 IRF4 IRS2 ISCA2 ISOC2 ITGA2B ITGBL1 ITPK1 JAG2 JAKMIP3 JAM3 JAML JDP2 KANSL1 KAT5 KAZN KCNA10 KCNA2 KCNA3 KCNC4 KCND3 KCNG2 KCNK10 KCNK13 KCNK7 KCNMB2 KCNMB3 KCTD14 KCTD21 KDM2B KDM5A KGD4 KIAA1549L KIF17 KIF18B KIF1A KIF25 KIF26A KIF26B KIF2A KLC1 KLF16 KLHDC7A KLHDC7B KLHDC8B KLHL30 KLHL32 KLKB1 KLLN KMO KMT2C KMT5A KMT5C KNDC1 KNTC1 KYAT3 LAMB2 LAMP1 LAMTOR5 LAYN LGMN LIG4 LIN52 LIPI LMF2 LMO4 LPAR3 LPAR6 LRCOL1 LRIF1 LRIG2 LRP2BP LRRC27 LRRC37A LRRC37A2 LRRC38 LRRC39 LRRC43 LRRC70 LRRC8B LRRC8C LRRC8D LRRFIP1 LRTM3 LSM12 LSMEM2 LTBP2 LTBP3 LTO1 LYPD8 LYRM2 LYSET LYZ MAB21L3 MAB21L4 MAGI3 MAJIN MANEA MAP1B MAP1LC3C MAP2K4 MAP3K1 MAP3K11 MAP3K14 MAP3K7 MAP3K9 MAP4K2 MAPK11 MAPK12 MAPK8IP2 MAPKAPK3 MAPT MARK3 MARVELD2 MAST4 MAX MBD3 MBNL2 MBP MC1R MCCC2 MCF2L MCIDAS MCL1 MCOLN2 MCOLN3 MCUR1 MDN1 ME1 MED6 MEIOC MEN1 MEOX1 METTL21C MEX3D MFAP2 MFN1 MGMT MICOS10 MIDEAS MIER3 MIOX MIPOL1 MLC1 MLEC MLH3 MLPH MLX MLXIP MMP17 MMS22L MOAP1 MOK MON1A MORN3 MOV10 MOV10L1 MPHOSPH9 MPP2 MPP3 MPZL2 MPZL3 MRAP2 MRPL47 MRPL49 MRPS25 MRPS27 MRTO4 MSI1 MST1 MST1R MTA1 MTF2 MTG1 MTNR1A MTREX MTRFR MUL1 MUS81 MVD MYBPHL MYC MYL5 MYLK4 MYO16 MYO7A NAALADL1 NAGLU NAGS NAIP NALCN NALF1 NAT14 NAXD NBL1 NBPF1 NBPF4 NBPF6 NBR1 NCAM1 NCAPD3 NCAPH2 NCKIPSD NCOR2 NDUFA10 NDUFAF2 NDUFAF3 NDUFAF4 NDUFB1 NDUFB5 NDUFC2 NECAP2 NEK9 NET1 NETO1 NEU4 NFATC1 NGF NHLH2 NICN1 NINJ2 NKAPD1 NLN NLRP11 NLRP13 NLRP2 NLRP3 NLRP4 NLRP5 NLRP6 NLRP7 NLRP8 NLRP9 NMT1 NNMT NOC4L NOL7 NPAS1 NPC2 NPRL2 NQO2 NR2C2 NRAS NRDE2 NRSN2 NRXN2 NSF NSMCE3 NT5E NTNG1 NUDT14 NUMB NUTM2B NUTM2E NXPE1 NXPE2 NXPE4 OASL OCLN ODF2L OGFOD2 OLFM3 OLFML3 ONECUT3 OPN3 OR11L1 OR13G1 OR14A16 OR14A2 OR14C36 OR14I1 OR14K1 OR1C1 OR2AJ1 OR2AK2 OR2B11 OR2C3 OR2G2 OR2G3 OR2G6 OR2L13 OR2L2 OR2L3 OR2L5 OR2M2 OR2M3 OR2M4 OR2M5 OR2M7 OR2T1 OR2T10 OR2T12 OR2T2 OR2T27 OR2T29 OR2T3 OR2T33 OR2T34 OR2T35 OR2T4 OR2T5 OR2T6 OR2T8 OR2W3 OR6B2 OR6B3 OR6F1 ORAI1 ORC3 OTOS OTUB2 OTUD3 OVGP1 OVOL1 OXGR1 P2RX2 P2RX4 P2RX7 P4HTM PABPN1L PACS2 PADI1 PADI2 PADI3 PADI4 PADI6 PAFAH1B2 PAK1 PALMD PALS1 PANX2 PAOX PAPLN PAPOLA PARD6G PASK PAX7 PCCA PCGF3 PCID2 PCNX1 PCNX3 PCSK7 PDCD1 PDE4D PDE6B PDLIM3 PDPN PEG3 PER2 PEX5L PFKFB3 PFKFB4 PGAM5 PGAP3 PGBD2 PGF PGGHG PGM3 PGM5 PGPEP1L PHACTR1 PHTF1 PIEZO1 PIGG PIGH PIH1D2 PIK3CA PIK3R1 PIM3 PINK1 PITPNM2 PIWIL1 PKDREJ PKN2 PKP3 PLA2G1B PLA2G2A PLA2G2C PLA2G2D PLA2G2E PLA2G2F PLA2G5 PLAC9 PLCD3 PLD4 PLD5 PLEK2 PLEKHD1 PLEKHF1 PLEKHG3 PLEKHH1 PLEKHH3 PLEKHM1 PLEKHM2 PLK2 PLPP1 PLPPR4 PLPPR5 PLXNB2 PNMA1 PNMA8A PNMA8B PNMT PNRC1 POGLUT2 POLA2 POLB POLE POP4 POP5 POTED POU2AF1 POU2AF2 PPARA PPIF PPM1J PPP1R12C PPP1R13B PPP1R1B PPP1R7 PPP2R1B PPP2R2D PPP2R5B PPP2R5C PPP4R3A PPP4R4 PPP6R1 PPP6R2 PPWD1 PPY PRAMEF1 PRAMEF10 PRAMEF11 PRAMEF12 PRAMEF14 PRAMEF17 PRAMEF18 PRAMEF19 PRAMEF2 PRAMEF20 PRAMEF4 PRAMEF5 PRAMEF6 PRAMEF7 PRAMEF8 PRAMEF9 PRAP1 PRDM2 PRDM7 PRIMA1 PRKAB1 PRKACB PRKAR2A PRKD2 PRLH PRMT6 PROK1 PROX2 PROZ PRP4K PRPF38B PRR21 PRRG4 PRSS35 PSEN1 PSMA5 PSMC1 PSMC3IP PSMD13 PSMD9 PSME3 PSMG4 PSRC1 PTBP2 PTCD2 PTDSS2 PTEN PTGES3L PTGIR PTGR2 PTGR3 PTPN21 PTPN22 PTPRD PTPRH PTS PUS1 PWWP2B PXDC1 PXMP2 PXN PYGM PYY QRICH1 QSER1 RAB15 RAB17 RAB20 RAB35 RAB3C RABL2B RAD17 RAD51B RAD52 RAMP1 RAMP2 RAN RANBP9 RAP1A RAP2A RARS2 RASA3 RASGRP2 RASSF1 RB1 RBCK1 RBFA RBM15 RBM17 RBM25 RBM44 RBM5 RBM6 RBM7 RBMXL1 RCC2 RCOR1 RD3L RDH11 RDH12 RDH13 RDX RELA RETREG3 REXO1 REXO2 RFLNA RFPL4A RFPL4AL1 RGS6 RGS7 RGS7BP RHOA RHOC RHOF RIC8A RILPL1 RILPL2 RIMBP2 RIN3 RIOX1 RIPK1 RIPPLY2 RNASEH2C RND2 RNF10 RNF113B RNF123 RNF166 RNF180 RNF186 RNF212 RNF214 RNF34 RNGTT RNH1 RNPC3 RNPEPL1 RPAP2 RPF1 RPL13 RPL27 RPL28 RPL5 RPLP0 RPRD2 RPS6KA5 RPS6KL1 RRAGD RSBN1 RSF1 RSRC2 RTCA RTL1 RUNDC1 RUNDC3A RWDD2A RWDD3 RWDD4 S1PR1 SAC3D1 SAE1 SALL3 SAMD13 SASS6 SBF1 SBK2 SBNO1 SCARB1 SCCPDH SCLY SCN2B SCN4B SCO2 SCRT2 SCYL1 SDCCAG8 SDHB SDHD SEMA3B SEMA3F SERF1A SERF1B SERPINA1 SERPINA10 SERPINA11 SERPINA12 SERPINA3 SERPINA4 SERPINA5 SERPINA6 SERPINA9 SERPINB1 SERPINB6 SERPINB9 SETD1B SETD3 SETD9 SF1 SFSWAP SFTPA1 SFTPA2 SFTPD SGTB SH2D5 SH3BP4 SH3BP5L SH3GLB1 SHANK3 SHISA7 SHISAL2B SIDT2 SIGIRR SIK2 SIK3 SIKE1 SIPA1 SIPA1L1 SIRT3 SIRT4 SIRT5 SIVA1 SLC10A1 SLC10A2 SLC15A1 SLC15A4 SLC16A1 SLC16A4 SLC1A5 SLC22A11 SLC22A12 SLC22A15 SLC22A23 SLC22A31 SLC24A4 SLC25A20 SLC25A24 SLC25A29 SLC25A34 SLC25A39 SLC25A4 SLC25A45 SLC25A47 SLC26A1 SLC26A6 SLC30A5 SLC30A7 SLC35A1 SLC35A3 SLC38A3 SLC38A9 SLC39A9 SLC44A3 SLC49A3 SLC4A1 SLC52A3 SLC66A1 SLC66A2 SLC6A12 SLC6A13 SLC6A17 SLC71A1 SLC8A3 SLC9D1 SMIM15 SMIM17 SMIM21 SMIM8 SMN1 SMN2 SMOC1 SMYD3 SNAI3 SNAP91 SNED1 SNRNP35 SNX14 SNX15 SNX18 SNX25 SNX32 SNX7 SORBS2 SORT1 SOST SOX1 SOX12 SOX21 SPACA1 SPACA7 SPATA1 SPATA19 SPATA21 SPATA2L SPATA31A1 SPATA31A3 SPATA31A5 SPATA31A6 SPATA31A7 SPATA32 SPATA33 SPATA7 SPDYC SPEN SPG7 SPIRE2 SPMIP3 SPON2 SPP2 SPPL2C SPPL3 SPRN SPTB SRARP SREK1 SREK1IP1 SRRM4 SRSF12 SRSF5 SRSF9 SRXN1 SSC5D SSX2IP ST7L STARD3 STAT3 STAT5A STH STK24 STK25 STK32C STOX2 STRIP1 STRN4 STX2 STXBP3 SUDS3 SYCE1 SYCE3 SYCP1 SYDE2 SYNCRIP SYNDIG1L SYNE3 SYNJ2BP SYPL2 SYT5 SYT6 SYVN1 SZRD1 TAF13 TAF9 TAFA3 TAFA5 TAGLN TARS2 TAS1R2 TASOR2 TBC1D20 TBC1D22A TBC1D7 TBL1XR1 TBX18 TC2N TCAP TCERG1L TCF15 TCF25 TCF3 TCL1A TCL1B TCP11L1 TCTA TCTN2 TDP1 TDRD9 TECPR2 TEDC1 TENM3 TENT5A TEX12 TEX22 TEX29 TEX30 TFB2M TFDP1 TGDS TGFB3 TGFBR3 THAP4 THRSP THYN1 TIGD3 TIMM21 TIMM8B TJP1 TLCD4 TLR3 TM7SF2 TM9SF2 TMCO4 TMED10 TMED2 TMED5 TMEM101 TMEM106A TMEM115 TMEM120B TMEM121 TMEM132B TMEM132C TMEM132D TMEM150B TMEM160 TMEM167B TMEM175 TMEM179 TMEM190 TMEM229B TMEM233 TMEM238 TMEM254 TMEM255B TMEM51 TMEM82 TMEM86B TMEM89 TMPRSS13 TMPRSS4 TMPRSS5 TMTC4 TMUB2 TNFAIP2 TNFSF13B TNNI3 TNNT1 TPBG TPP2 TPTE TRABD TRAF3 TRAIP TRAPPC11 TRAPPC13 TRAPPC2L TRIAP1 TRIB3 TRIM23 TRIM33 TRIM58 TRIML1 TRIML2 TRIP11 TRMT13 TRMT61A TRMU TRPM8 TSHB TSHZ1 TSPAN2 TTC12 TTC38 TTC6 TTC7B TTC8 TTC9 TTLL2 TTLL5 TTLL8 TUBAL3 TUBB2A TUBB2B TUBB3 TUBD1 TUBG1 TUBG2 TUBGCP2 TUBGCP3 TUBGCP6 TUSC2 TWIST2 TXNL4A TYMP U2AF2 UBA7 UBAC2 UBC UBE2F UBE2J1 UBE2S UBE3D UBE4A UBL4B UBR4 UBR7 UBTF UBXN10 UCN2 UCN3 UFL1 UFSP2 UGGT2 ULK1 UNC119B UNC79 UNC93A UPF3A UQCR11 UQCRC1 URI1 USP13 USP19 USP28 USP29 USP35 USP4 UTF1 VANGL1 VAT1 VAV3 VCAM1 VDAC3 VENTX VN1R1 VPS25 VPS26B VPS33A VPS37B VPS51 VPS9D1 VRK1 VRTN VSTM2B VSX2 VTI1B VWA5B1 WARS1 WDR20 WDR25 WDR47 WDR6 WDR64 WDR77 WNK1 WNK4 WNT2B WNT5B WNT7B WRNIP1 WWC2 XRCC3 YEATS4 YLPM1 YY1 ZBED4 ZBTB16 ZBTB17 ZBTB18 ZBTB42 ZC2HC1C ZC3H12C ZC3H14 ZC3H18 ZC3H4 ZCCHC24 ZCCHC3 ZCCHC8 ZFP28 ZFP36L1 ZFP42 ZFPL1 ZFYVE1 ZFYVE21 ZFYVE26 ZIC2 ZIC5 ZIK1 ZIM2 ZIM3 ZMAT3 ZMIZ1 ZMYND10 ZNF10 ZNF124 ZNF134 ZNF135 ZNF140 ZNF141 ZNF154 ZNF17 ZNF211 ZNF217 ZNF236 ZNF256 ZNF26 ZNF264 ZNF268 ZNF274 ZNF276 ZNF292 ZNF304 ZNF326 ZNF329 ZNF366 ZNF407 ZNF410 ZNF416 ZNF417 ZNF418 ZNF419 ZNF444 ZNF460 ZNF470 ZNF471 ZNF496 ZNF511 ZNF516 ZNF524 ZNF530 ZNF543 ZNF544 ZNF547 ZNF548 ZNF549 ZNF550 ZNF551 ZNF552 ZNF579 ZNF580 ZNF581 ZNF582 ZNF583 ZNF586 ZNF587 ZNF587B ZNF595 ZNF605 ZNF606 ZNF628 ZNF639 ZNF644 ZNF658 ZNF664 ZNF667 ZNF669 ZNF670 ZNF671 ZNF672 ZNF692 ZNF695 ZNF703 ZNF71 ZNF718 ZNF721 ZNF732 ZNF749 ZNF772 ZNF773 ZNF776 ZNF778 ZNF784 ZNF787 ZNF805 ZNF814 ZNF835 ZNF839 ZNF84 ZNF865 ZNF891 ZNG1E ZNG1F ZNHIT2 ZNHIT6 ZNRD2 ZSCAN1 ZSCAN18 ZSCAN4 ZSCAN5A ZSCAN5B ZSCAN5C ZSWIM6 ZW10

Column: pcbi.1009224.s006.xlsx-COAD-Unnamed_5
Caption: Selected samples and features.(XLSX)  Click here for additional data file
Genes (1860): AAMDC AAR2 ABCA5 ABCA7 ABCB1 ABCB7 ABCC6 ABCF2 ABHD17C ABHD2 ABHD3 ACAD8 ACADS ACADVL ACCS ACD ACE2 ACO1 ACOT13 ACOT8 ACOX1 ACOX2 ACP3 ACP5 ACP6 ACSL6 ACSS1 ACTA2 ACTL10 ACTR1A ACVR1C ACY1 ADA2 ADAMDEC1 ADAMTS2 ADCK1 ADGRA2 ADGRF4 ADH1C ADH6 ADM ADNP ADPRH ADRA2A AEN AFG3L2 AFMID AGAP3 AGR2 AGR3 AGTRAP AHCY AHCYL2 AHDC1 AHR AIF1 AIFM1 AK1 AK3 AKR1B1 AKR1B10 ALDH3A2 ALDH4A1 ALDH6A1 ALDOB ALDOC ALG1 ALKAL1 ALOX5AP AMACR AMIGO2 AMOTL2 AMT AMZ2 ANAPC1 ANGPTL2 ANKDD1B ANKEF1 ANKFY1 ANKRD13D ANKS3 ANKS6 ANO1 ANO9 ANOS1 ANP32A ANTXR1 ANXA6 AOAH AP5B1 AP5Z1 APBB1 APCDD1 APEX2 APH1B APLNR APOBEC3C APOBR APOC1 APOD APOE APOL4 ARAP3 ARFGAP1 ARHGAP10 ARHGAP11A ARHGAP30 ARHGAP32 ARHGAP33 ARHGAP4 ARHGAP44 ARHGEF25 ARHGEF37 ARHGEF7 ARL17B ARMC10 ARMCX1 ARMCX2 ARMCX4 ARPIN ARSJ ASAH1 ASAP3 ASB9 ASIC1 ASNS ASPHD1 ASPN ASTE1 ATAT1 ATF4 ATL1 ATP10A ATP2A3 ATP5F1A ATP5F1B ATP6AP2 ATP6V0E2 ATP6V1C2 ATP6V1E2 ATXN1L ATXN7L1 AURKB B3GNT7 B4GALNT4 B4GALT5 BACE1 BACE2 BAG2 BAHCC1 BAIAP2L1 BAK1 BAMBI BARX2 BASP1 BCAP31 BCAS1 BCAS3 BCDIN3D BCL2A1 BCL2L1 BCL2L11 BDKRB2 BEX2 BEX5 BICC1 BIK BIN3 BIVM BLCAP BMP4 BMP7 BNIP3 BPNT1 BRD3 BRICD5 BRMS1 BRMS1L BRSK1 BST1 BST2 BTN3A3 BTNL3 C11orf96 C15orf62 C1QBP C1QC C1R C2CD4A C3 C3AR1 C3orf70 C6orf141 CA2 CA9 CAAP1 CACHD1 CACNA1D CADPS CALHM2 CALM1 CANT1 CAPN10 CAPN13 CARD16 CARD6 CASP1 CASP5 CAVIN1 CAVIN3 CBL CBR3 CBX2 CBX4 CCAR2 CCDC106 CCDC120 CCDC146 CCDC159 CCDC170 CCDC183 CCDC191 CCDC24 CCDC34 CCDC85C CCDC88C CCDC92 CCDC9B CCL11 CCL18 CCL2 CCL20 CCL21 CCL28 CCL3 CCL4 CCL4L2 CCN4 CCNF CCNQ CCR1 CCR5 CCZ1 CCZ1B CD14 CD163 CD2 CD200 CD209 CD27 CD2BP2 CD300A CD3D CD3E CD48 CD53 CD79A CD8A CD99 CD99L2 CDA CDCA2 CDHR1 CDIN1 CDIP1 CDK5RAP1 CDK8 CDKN3 CDR2L CEACAM7 CEL CEMIP CENPX CEP112 CEP15 CEP68 CEP76 CERCAM CES2 CES4A CFDP1 CH25H CHAC1 CHCHD3 CHD3 CHFR CHI3L1 CHKB CHLSN CHMP1B CHMP4B CHMP7 CHP2 CHRM3 CHRNA5 CHST3 CIBAR1 CIRBP CISH CKB CKMT1B CLCA1 CLCN2 CLCN7 CLDN12 CLDN15 CLDN2 CLDN23 CLK3 CLSTN3 CMKLR1 CMSS1 CMTM1 CMTM3 CNDP2 CNTLN CNTNAP2 COL10A1 COL11A1 COL8A1 COL8A2 COMP COP1 COPS3 COPS7B COPZ2 COX10 COX19 COX7A1 CPA3 CPAP CPE CPLX1 CPNE1 CPQ CPVL CRACD CRB2 CREB3L1 CREB5 CREBZF CRELD1 CRIP1 CRIPTO CRK CRYBB3 CRYBG2 CSAD CSF1 CSF1R CSF2RA CSF2RB CSK CSNK2A2 CSRNP2 CST1 CTHRC1 CTNNBL1 CTSE CTSF CTSK CTSV CTTNBP2 CTTNBP2NL CTXN1 CUX1 CXCL1 CXCL10 CXCL11 CXCL13 CXCL3 CXCL9 CXCR3 CXCR4 CXCR6 CXXC4 CYB5B CYBB CYBRD1 CYP2B6 CYP2W1 CYP3A5 CYP4F11 CYP4F12 CYP4F3 CYP4X1 CYREN CYTIP D2HGDH DAGLB DAPK1 DAPK2 DAPP1 DBF4B DBNDD1 DBP DBR1 DCAF11 DCAKD DCHS1 DCN DCTN6 DDIT4 DDN DDTL DDX27 DDX39A DDX39B DDX3Y DEFA5 DEFA6 DEFB1 DEGS2 DENND5A DENND5B DEPP1 DES DHFR2 DHRS12 DHRS4 DHRS4L2 DHX35 DIAPH1 DIDO1 DIO3 DIP2C DLL4 DLST DMBT1 DMKN DMTN DNAJB6 DNAJC17 DNAJC5 DNAJC6 DNTTIP1 DOK1 DPM1 DPP4 DPT DPYSL3 DSC2 DTX3 DUOX2 DUOXA2 DUSP1 DUSP4 DUSP6 DUT DYM DYNLRB1 DYNLT2B E2F1 EBP ECSIT EDAR EDEM2 EDIL3 EDN3 EDNRB EFEMP1 EFEMP2 EFHC1 EFL1 EFNA3 EFTUD2 EGLN1 EGLN3 EGR1 EIF1AX EIF2S2 EIF3D EIF4A1 EIF5A EIF6 ELAC2 ELAPOR2 ELMO2 ELN ELP3 EMB EME1 EME2 EMILIN1 EML3 EMP3 ENC1 ENGASE ENOX2 ENPP1 ENPP3 ENTPD5 ENTR1 EOLA2 EPB41L2 EPHX2 EPOP ERAP2 EREG ERGIC3 ERI1 ESCO2 ESPN ESYT2 ETFA EVA1A EVA1B EVC EVI2B EVX1 EXD3 EXO1 EXOSC1 EXOSC9 EXTL3 F12 F2RL2 F8A1 FABP1 FABP2 FABP6 FAHD1 FAHD2B FAM13A FAM149A FAM169A FAM20C FAM217B FAM219B FAM228B FAM241A FAM81A FAN1 FANCA FAP FAS FASN FBLN1 FBLN2 FBXO25 FBXO31 FCGBP FCGR3A FCHO1 FCHSD2 FDFT1 FECH FEN1 FEZF1 FFAR4 FGFBP1 FGFR1 FGL2 FGR FHDC1 FHOD3 FIBIN FIRRM FITM2 FKBP10 FKBP7 FLCN FLII FLNA FLNC FLRT3 FMC1 FMN1 FMNL3 FMO4 FN3KRP FNBP1L FNDC1 FNDC10 FOSB FOXA2 FOXD2 FOXF1 FOXJ1 FOXP3 FPR1 FPR3 FRMD1 FRMD4B FSTL3 FTSJ1 FUNDC2 FUT8 FUZ FYN FZD3 FZD7 GAA GAL GAL3ST2 GAL3ST4 GALC GALNT1 GALNT18 GARRE1 GAS7 GATD1 GCA GCC1 GCHFR GCNT3 GDA GDF11 GDPD1 GDPD5 GDPGP1 GEMIN4 GET1 GFPT2 GFUS GGH GGT1 GGT5 GID8 GJB2 GJB4 GLB1 GLB1L GLI1 GLIPR2 GLIS2 GLT8D2 GMCL1 GMEB1 GMPR GMPR2 GNA15 GNAI1 GNG4 GOLGA6L9 GOLGA7B GOLGA8A GOLGA8B GOT1 GPALPP1 GPD1 GPKOW GPNMB GPR137B GPR143 GPR153 GPR183 GPR34 GPRASP2 GPX7 GREM1 GRIP1 GRM8 GRP GSDMB GSKIP GSR GSTA4 GSTCD GSTK1 GSTM3 GTF2E2 GTF2F2 GTF2H4 GTF2IRD2B GTPBP2 GUCY1A1 GYG2 H1-0 H2AC6 H2AZ1 H2BC5 HAAO HAPLN3 HAS3 HAUS8 HCCS HCK HCN3 HDDC2 HDX HELZ2 HEMK2 HEPACAM2 HERPUD2 HES2 HEXD HGD HHLA2 HIGD2A HIP1 HLA-DMB HLA-DQA1 HLA-DQA2 HLA-DQB2 HM13 HMBS HMGCL HMMR HNRNPA1L2 HOMER3 HOMEZ HOPX HOXA6 HOXB3 HOXB4 HOXD8 HR HRH1 HS6ST2 HSD11B1L HSD17B11 HSDL1 HSF4 HSPA12A HSPA1A HSPA4L HSPBAP1 HTR1D HTRA3 HUNK HUS1 HYI HYLS1 ICAM1 ID1 ID3 ID4 IDH2 IER3IP1 IFI16 IFT52 IGBP1 IGIP IGLL5 IL10RA IL17RB IL17RD IL18BP IL1B IL1RN IL27RA IL2RA IL33 IL34 IL36R IL4I1 IL6R IL7R ILDR1 INCA1 INCENP INHBA INPP1 INSR INTS10 INTS9 IPO5 IPPK IRAK2 IRF2BPL IRF9 IRS2 IRX2 ISG15 ISX ITGA11 ITGA8 ITGA9 ITGAX ITGB2 ITGB5 ITLN1 ITM2C ITPKA ITPR3 ITSN1 IVNS1ABP JAG1 JAG2 JAK3 JCHAIN JDP2 KANK1 KAT14 KAT2B KATNIP KAZALD1 KAZN KBTBD11 KCNAB2 KCNMB4 KCNQ4 KCNS3 KCTD10 KCTD12 KCTD13 KCTD15 KCTD6 KCTD9 KDELR3 KDF1 KDM3A KDM5B KDM5D KHK KIAA0753 KIAA1191 KIF18B KIF1C KIF23 KLF12 KLF6 KLHDC8B KLHL3 KLHL7 KLK10 KLK6 KLRB1 KNL1 KNSTRN KRT23 L3MBTL4 LAMB2 LAMP1 LAMP2 LARP6 LATS2 LAYN LBH LCN12 LCN2 LCP2 LDAF1 LDHA LDHD LDLRAP1 LEFTY1 LENG8 LENG9 LEO1 LGALS1 LGR4 LGR5 LGR6 LHFPL7 LIAT1 LIG3 LILRB4 LIPM LMCD1 LMNTD2 LMTK1 LOC102724159 LOXL1 LRATD2 LRMDA LRP1 LRP12 LRRC19 LRRC2 LRRC25 LRRC32 LRRC37A2 LRRC37B LRRC66 LRRC75B LRRC8E LRRCC1 LSAMP LSM14B LSM4 LSM8 LTBP2 LY6G5B LY6G6D LY86 LY96 LYPD8 LYZ MAB21L2 MAB21L4 MAF MAFB MAFG MAGEH1 MALL MALSU1 MANEAL MAP3K5 MAP7D3 MAPK14 MAPK6 MAPRE1 MARCKSL1 MATCAP1 MATN2 MAVS MCOLN2 MCPH1 MCTS1 MCUB MCUR1 MDC1 MDFI ME1 MED4 MEGF6 MERTK METRN METTL22 METTL27 METTL6 MEX3A MFAP2 MFAP3L MFAP4 MFHAS1 MFSD2A MGAM2 MGAT3 MGP MICB MID2 MIEF2 MIGA2 MIMS2 MIOS MIS12 MITD1 MITF MKKS MKRN2OS MLF1 MLPH MMAA MMGT1 MMP1 MMP11 MMP12 MMP19 MMP2 MMP3 MMP7 MMP9 MOCS1 MOCS3 MOGAT2 MOSPD2 MOXD1 MPC2 MPDU1 MPEG1 MPP1 MPV17L MPZL3 MR1 MRAP2 MRAS MRC2 MRGBP MRGPRF MRM3 MROH6 MRPL16 MRPL17 MRPL18 MRPL57 MRPS15 MRTFB MS4A4A MS4A6A MS4A8 MSANTD2 MSLN MSRA MT1A MT1E MT1G MT1X MT2A MTCL2 MTERF2 MTFMT MTFR1L MTG1 MTIF3 MTMR4 MTURN MUC1 MUC12 MUC4 MUC5B MUS81 MVD MX1 MXD3 MXRA7 MXRA8 MYADML2 MYD88 MYEF2 MYH10 MYO19 MYO5C MYOF MYOM3 MYRF MYRIP MZB1 N4BP2L2 NAGS NALF2 NASP NAT14 NAT2 NAXE NBPF1 NBPF3 NCALD NCAPG NCBP2 NCF2 NCF4 NCK2 NCKAP5L NCMAP NCOA5 NCOA6 NCOA7 NCR3LG1 NDN NDNF NDRG3 NDUFA1 NDUFA12 NDUFA8 NDUFV2 NEIL1 NEIL2 NEK3 NELFCD NETO2 NEU4 NEURL2 NEURL4 NEXN NFATC2 NFS1 NHERF4 NICN1 NIPA2 NIT1 NKD1 NKD2 NLK NMU NNMT NOD1 NOL4L NOM1 NOP9 NOS2 NOS3 NOSTRIN NOTCH3 NOXA1 NPEPL1 NPFFR1 NPIPA5 NPSR1 NR0B2 NR2F1 NR3C2 NR4A1 NRARP NRP2 NSG1 NTM NUBPL NUMBL NUP88 NXPE1 NXPE4 NXT2 OAS1 OAS2 OAS3 OBSL1 OCRL OGFOD2 OLFM4 OLFML2B OPN3 ORAI2 ORC6 OSBPL2 OSCAR OSCP1 OSER1 OSM OSR2 OTUB2 OTX1 OVGP1 OXER1 OXGR1 P2RX4 P2RY1 P2RY2 P3H3 P3H4 PABIR2 PABPN1 PACS1 PADI2 PAFAH1B1 PAQR5 PAQR8 PAX8 PAX9 PBK PBLD PBX4 PCCB PCDH18 PCDHGC3 PCED1B PCID2 PCIF1 PCK1 PCM1 PCMTD2 PCNT PCOLCE PCTP PDCL3 PDGFC PDGFRA PDHA1 PDK1 PDK3 PDLIM3 PDLIM4 PDLIM7 PDPN PDPR PDZD11 PDZD2 PEA15 PEDS1 PELI2 PEX12 PEX6 PEX7 PF4 PFN2 PGAM1 PGAP1 PGBD1 PGGHG PGK1 PGRMC1 PGS1 PHF20 PHGDH PHLDA3 PHTF2 PHYKPL PI3 PID1 PIF1 PIGG PIGN PIGP PIGU PIGZ PIK3IP1 PILRA PINX1 PIP4K2B PKIB PKM PKMYT1 PLA1A PLA2G12B PLA2G15 PLA2G2A PLA2G4A PLA2G6 PLA2G7 PLAC8 PLAGL2 PLCB1 PLCB4 PLCG1 PLEK PLEK2 PLEKHB1 PLEKHF1 PLEKHG4 PLEKHN1 PLPP6 PLSCR4 PLXDC1 PLXNA3 PLXNC1 PLXND1 PNPO PODN POFUT3 POLE4 POLR1A POLR3D POMP POMZP3 POP7 POSTN POT1 POU2AF2 POU2AF3 POU5F1B PPCDC PPIB PPM1H PPM1M PPP1R36 PPP1R3D PPP1R3E PPP1R9A PPP2R2A PPP4R1 PPT2 PQBP1 PRC1 PRDX5 PRELID3B PRKAB1 PRKACB PRKCQ PRKD1 PRKG1 PRKN PRLR PRMT5 PROC PROM2 PROSER1 PROSER3 PROX1 PRPF4 PRPF6 PRR11 PRR13 PRR36 PRRT3 PRRX1 PRSS22 PRUNE2 PSMA7 PSMD10 PSMG3 PTAFR PTGES PTGR2 PTPN13 PTPN21 PTPRB PTPRC PTPRD PTPRN2 PTPRO PTPRR PTTG1 PUM3 PWWP2A PXDC1 PXMP4 PYGB PYGL PYM1 QPCT QPCTL R3HCC1 R3HDML RAB22A RAB24 RAB29 RAB31 RAB34 RAB36 RAB3IL1 RAB4B RAB6D RABEP1 RABL2B RAD51 RAE1 RAI2 RALBP1 RALGAPB RALY RAMP1 RAN RAPGEF2 RARG RASA3 RASAL1 RASAL3 RASGEF1B RASSF10 RASSF5 RBM14 RBM33 RBM39 RBM43 RBMX2 RBP2 RCBTB1 RCBTB2 RDH14 RDX REC8 REEP4 REEP6 REG1A REG4 RELCH RELT RETREG2 RETREG3 RFT1 RFTN1 RFWD3 RGL1 RGS12 RHBDL2 RHEB RHOBTB1 RHOV RIN2 RIT1 RMDN3 RNASEK RNF113A RNF114 RNF125 RNF146 RNF157 RNF186 RNF216 RNF217 RNF24 RNF31 RNF38 RNFT1 ROBO1 ROR2 RORC RP2 RPH3AL RPL10 RPL11 RPL22L1 RPL3 RPN2 RPRD1B RPS20 RPS24 RPS26 RPS27L RPS4X RPS4Y1 RPS6KA6 RPS6KL1 RRBP1 RRM2 RRP1B RTF2 RTL10 RTL8B RTL8C RUMY2 RUSC2 S100B SAC3D1 SACK1G SAMD13 SAMD5 SAMHD1 SAMSN1 SAP30L SARS2 SART3 SASH3 SATB1 SAXO5 SCAND3 SCARF2 SCD5 SCML1 SCO1 SDR16C5 SDS SEH1L SEMA3A SEMA3F SEMA5A SEMA6A SEMA6D SENP3 SENP8 SEPHS2 SERINC3 SERP2 SERPINB1 SERPINB5 SERPINB8 SESN1 SFRP2 SFRP4 SFXN1 SFXN2 SGCB SGMS1 SGO1 SH2D4A SH3GLB2 SHD SHFL SHISA2 SHISA4 SHROOM1 SHROOM2 SHROOM4 SIAE SIDT1 SIK3 SIPA1L2 SIRPA SKA1 SKAP1 SLAMF7 SLAMF8 SLC15A3 SLC16A10 SLC16A13 SLC16A4 SLC16A9 SLC17A9 SLC19A3 SLC1A4 SLC22A15 SLC23A2 SLC24A1 SLC24A3 SLC25A14 SLC25A15 SLC25A20 SLC25A26 SLC25A28 SLC25A37 SLC25A5 SLC26A3 SLC28A3 SLC2A1 SLC2A10 SLC2A3 SLC35A2 SLC35D1 SLC35D3 SLC35E2B SLC35E4 SLC36A4 SLC37A1 SLC38A7 SLC39A11 SLC3A1 SLC43A1 SLC44A5 SLC49A3 SLC4A11 SLC50A1 SLC51B SLC52A3 SLC5A6 SLC68A1 SLC6A14 SLC6A20 SLC6A6 SLC6A9 SLC7A1 SLC7A4 SLC9A2 SLC9A3 SLC9A7 SLCO4A1 SLFN5 SLPI SMCR8 SMG6 SMIM24 SMIM26 SMIM31 SMO SMYD4 SNAPC4 SND1 SNRPD1 SNRPN SNTB1 SNX12 SNX20 SOCS2 SOCS3 SOD3 SORBS2 SOSTDC1 SOWAHB SOX4 SP5 SP6 SPA17 SPAG16 SPAG4 SPAG7 SPATA18 SPATA25 SPATA33 SPATA6 SPATC1L SPDEF SPHK1 SPINK4 SPMIP4 SPN SPOCK1 SPON1 SPON2 SPP1 SPRING1 SPRYD7 SPTLC2 SRMS SRPX2 SRSF6 SS18L1 SSBP1 SSC5D SSPN SSTR1 ST6GAL1 STAB1 STARD10 STARD5 STAU1 STC1 STC2 STEEP1 STK24 STK32C STMN3 STMP1 STOX1 STX16 STX8 STXBP1 SULT1B1 SUPT20H SWSAP1 SYAP1 SYDE1 SYNE4 SYT1 SYT13 SYT17 TACSTD2 TAF1A TAF5 TAFA5 TAGLN TBC1D14 TBC1D9 TBKBP1 TBX10 TCAIM TCFL5 TCIRG1 TCTN2 TEAD2 TEDC1 TFAP2C TFDP2 TFRC TG TGFB1 TGFB3 TGFBR3 TGIF2 THBS1 THBS2 THBS3 THEMIS2 THRB TICRR TIGD4 TIMM17B TIMM8A TINAG TIPE1 TIPIN TK1 TLE2 TLN2 TLR3 TM9SF4 TMBIM6 TMC7 TMCO4 TMED4 TMEM102 TMEM119 TMEM120B TMEM131L TMEM150B TMEM150C TMEM158 TMEM170B TMEM176A TMEM184A TMEM200A TMEM201 TMEM204 TMEM229B TMEM236 TMEM263 TMEM44 TMEM47 TMEM53 TMEM63C TMEM69 TMEM74B TMEM8B TMEM92 TMPRSS13 TMSB4Y TMUB2 TNC TNFAIP3 TNFAIP6 TNFAIP8 TNFRSF10A TNFRSF10B TNFRSF11A TNFRSF17 TNFRSF25 TNFRSF4 TNFSF4 TNNC2 TNNI1 TNRC6C TNS3 TOMM34 TOMM7 TOP3A TP53INP1 TP53RK TP73 TPCN2 TPD52L2 TPM2 TPRKB TPSAB1 TPSB2 TRA2B TRAF2 TREM2 TRERF1 TRIM16 TRIM29 TRIM34 TRIM35 TRIM36 TRIM52 TRMT2B TRPC4AP TRPV2 TSGA10 TSHZ1 TSPAN15 TSPAN33 TSPAN4 TSPAN7 TSPYL2 TSR2 TTC32 TTC9 TTI1 TTI2 TTPA TUBA1A TUBA1B TUBA1C TUBAL3 TUBB2A TUBB4B TUBB6 TUBE1 TUBGCP3 TUBGCP6 TVP23B TWSG1 TXNDC12 TYMP TYMS TYROBP TYW1B UBE2A UBE2C UBE2E2 UBE2G1 UBE2O UBE2V1 UBXN10 UCHL3 UCP2 UGT2B17 ULK3 UNC13D UNC5CL UNG UPF3A UQCC1 UQCC5 URAD URB1 USF1 USP42 USPL1 UTP14A UXT VANGL2 VAPA VAPB VASN VEGFB VEZF1 VIP VIPR1 VMAC VPS16 VPS35L VPS37A VPS41 VPS4A VPS4B VRK1 VSIG2 VSIG4 WARS2 WAS WASF1 WASHC1 WDR31 WDR45 WDR45B WDR54 WDR72 WIPI2 WNT11 WNT2 WWOX WWTR1 XAF1 XPNPEP2 YAE1 YARS1 YBEY YIPF4 YPEL3 YTHDF1 YWHAB YWHAE ZBTB3 ZBTB4 ZBTB7C ZC3H12C ZCCHC2 ZCCHC24 ZDHHC9 ZFP28 ZFP36 ZHX3 ZIC5 ZMAT2 ZMAT5 ZMYND8 ZNF133 ZNF134 ZNF182 ZNF2 ZNF217 ZNF224 ZNF250 ZNF256 ZNF263 ZNF264 ZNF287 ZNF30 ZNF331 ZNF343 ZNF345 ZNF346 ZNF347 ZNF362 ZNF391 ZNF423 ZNF433 ZNF439 ZNF461 ZNF500 ZNF511 ZNF514 ZNF518B ZNF530 ZNF543 ZNF550 ZNF569 ZNF570 ZNF594 ZNF595 ZNF606 ZNF618 ZNF658 ZNF665 ZNF681 ZNF682 ZNF701 ZNF74 ZNF75A ZNF773 ZNF774 ZNF783 ZNF789 ZNF813 ZNF853 ZNF862 ZNF879 ZNF93 ZNFX1 ZNG1A ZNHIT1 ZSCAN12 ZSCAN18 ZSCAN32 ZSWIM1 ZSWIM3 ZSWIM7 ZSWIM8 ZXDB
